Paper: PMC11835821
Gene lists read by software from the paper's tables and supplementary files (Rummagene). Names were converted to human gene symbols, whatever the organism studied; row order is not kept.

Column: Table2.xlsx-Sheet1-Supplementary_Table_2_List_of_47_NMRGs_Selected_for_Subsequent_Analysis
Genes (47): AOX1, ASPDH, BST1, CD38, CYP8B1, ENPP1, ENPP3, NADK, NADSYN1, NAMPT, NMNAT1, NMNAT2, NMNAT3, NNMT, NNT, NRK, NT5C, NT5C1A, NT5C1B, NT5C2, NT5DC4, NT5E, NT5M, NUDT12, NUDT13, PARP1, PARP10, PARP14, PARP16, PARP4, PARP6, PARP8, PARP9, PNP, PTGIS, PTGS2, QPRT, RNLS, SIRT1, SIRT2, SIRT3, SIRT4, SIRT5, SIRT6, SIRT7, SLC22A13, SLC5A8
